Source: Rummagene, which extracts columns of genes from supplementary tables. Genes are given as human symbols even where the study used another organism, and not in the table's order.

Genes (761): TIMP2, PDCD10, TCF7L2, LTBP2, CACNA1C, RAB5C, ADPRS, GFRA1, KARS1, SMIM14, CSNK1G1, PROC, STK33, SCNN1G, LARP4B, KIAA1755, TLCD3A, MYO16, DPYSL2, HSPBP1, PPIB, UTP20, TCIRG1, GLI2, KDM4A, ODAD4, HAUS5, CAPN11, DENND5B, MED20, VWA3A, KLHL35, GGTA1, MRPS5, KLC4, SPTB, PSPC1, POLR3H, SLC16A3, FIGN, PLXDC2, ANKH, NME3, BLNK, PAICS, SMIM19, LGALS2, ARHGAP22, KCNQ5, GRXCR1, YIF1A, MROH2B, GOLGA4, TEAD1, SMARCC2, TTC29, CTDSPL, ITPRID1, SHH, PAFAH1B1, TMEM167A, ZNF354C, SCN4A, ELMO3, PPP1R12B, COL4A1, NPTN, ETV2, KCNH7, P2RX6, DNAJC18, PAK5, ZPR1, XDH, TAS2R41, CDCA8, POLR2D, PARP16, GLB1L2, SDK2, TLL2, SMOC2, AFF3, ASCL1, PAX5, DST, AMD1, GRAMD2B, AVPR1B, EIF2S1, RBM42, CPEB1, WWC3, GLOD4, GOLGA3, PGC, DZIP1, KIF5B, RBM47, GPR150, PLCD4, CAPN15, GDPD5, GATB, SLC23A2, MECOM, SLC9A3, SPOCD1, GTF2A1L, KDELR2, CD2BP2, ZKSCAN5, MICAL2, KCTD1, RBM19, CACNA1G, SPNS1, VPS53, AK8, MYRFL, BTBD1, GPATCH2, MTFR1, MYL6B, KCNH1, PBX1, PHKB, HSPB9, SFTPC, MATCAP1, ADAMTS1, SART1, SORD, CHKA, TMEM63B, FGG, PDE10A, SMIM13, DNAJC3, JHY, RANBP17, SCAPER, DRC12, EIF1AD, SOX6, CDCA7L, RAB1B, OXNAD1, HES3, SMC1B, STX2, SUMF1, PRELID3B, FSTL5, BYSL, RAMAC, CCDC191, MDFIC2, GCSH, TRABD2B, ANKRD23, VIPR1, CENPC, CLASP1, KCNK18, IL12A, EFCAB6, RANGAP1, LRFN5, COXFA4L2, HBP1, MYL11, GBA2, NPRL3, PDE8A, MYH9, OBI1, FRY, TUFT1, FLT1, FBXO2, POGZ, RALYL, IREB2, PTGR1, MGST1, SGCD, KCNE4, LRRC3B, BRSK1, TMEM208, KLHDC3, CFAP97, PPHLN1, CSMD1, BTBD9, RNF150, LGI1, GPR153, UBC, DEFB114, PDCD4, BPI, CCDC40, MED8, DDB2, MAGI1, SEC14L1, USP30, TOR1A, PATE1, PPM1K, SLC37A2, LTF, FOXJ3, PAH, KIAA1549, IL2RB, PAX3, GPC6, OXA1L, ERICH6B, TMEM125, STOX2, SINHCAF, DEFB113, PCSK6, GRAMD1B, HVCN1, POU6F2, PRICKLE1, PARN, ZNF236, CNNM3, TNFRSF1B, SEPTIN1, CGN, TCTN1, BCL2, MACF1, NHERF4, SART3, ANKRD39, STRADA, TLX3, SUPT3H, ZBTB42, SAP30L, CDC20, CUX2, MET, ARHGAP28, KLC3, ANKRD11, ADAMTS20, TMEM151A, SUGCT, PITPNM2, FAM131C, YPEL1, CASTOR2, SEZ6L2, ADGRA3, QTRT2, SEPTIN11, DCC, GPD1, RAB11FIP3, SUPV3L1, CSRNP3, MGAT5, SDC2, COG5, UNC5D, RELN, APOA5, VSTM5, PTGS1, SLC7A4, STK3, NRXN1, ALDH7A1, DSCAM, ARHGAP26, EXOC3L1, RASGEF1A, COL8A2, CASP8, SH2B3, ATP5F1E, DUOX2, PTOV1, ATP6V1D, PHLDB2, SDK1, FRMD4A, MAPKAPK2, NAPB, MAPKAP1, STX18, LYZ, ADAMTS17, INSYN1, AGAP1, UGDH, STX7, CCND3, CBL, DNAI2, LRRC74B, PIEZO2, AURKB, UCK1, SPON1, GRM4, COL6A5, LTBR, PTGR2, MRPS34, TMEM225B, KCND3, PEX26, CYLC2, JAK1, TNFRSF8, KLHL7, LGALS9, MAP3K3, ADAT1, LGR6, ZBTB38, CDS1, GRIK5, EYA4, LAD1, MYH10, ISCU, PDLIM1, ERCC6, PPFIA1, UBXN10, NFIA, PKD1L2, RNF123, ACOT7, INPP5A, ANO2, UMODL1, ITPR2, PARVG, C5, MED25, ZNF282, PIGL, GYPC, CCDC136, AKAP13, DUSP4, CEP72, RARG, NDFIP2, MZB1, TMPRSS6, XRCC4, CRPPA, SMARCD1, POSTN, REEP4, DOCK1, ADARB2, GDAP1L1, PRMT8, FBN2, BPGM, FAF1, EXOC6B, STEAP3, SCN10A, CLDN10, FAM222A, CDH13, SNX24, IQUB, SYNE3, SLC25A13, NARS2, IL20RB, MYL6, ZNF532, OGFOD2, CCDC8, PGM2L1, SGMS1, PPAT, GGA1, HGSNAT, SYN3, FOXP1, PACRG, ALDH3B1, ZNF212, RHBDF1, SNX22, TLN2, ZFPM2, ATMIN, MTR, RAMP1, TJP1, PIM1, HARBI1, RPL23A, IMPACT, ANTXR2, PRRC2B, PITPNA, KIAA1549L, RAB3GAP1, NLRP12, DOCK5, RORA, HNRNPA3, NPNT, STRN, PRKCB, NFE2L2, RAB40C, PROCA1, UGGT2, PARS2, CADM2, PHETA1, SLC1A7, MIGA1, APEH, MACROD2, KIF13A, FGD2, GPAM, TEX19, LIMK1, FCAMR, VPS13C, DHX58, MARK2, ESYT1, SLC15A5, TTC21A, ASB15, LAT, WDFY3, GPHA2, AMMECR1L, ARRDC3, IRS2, HPSE2, TSC1, DNAH11, RGS10, DGKE, HDGFL3, TBC1D10B, FMN2, NR2E3, POLR1B, SOCS3, SLC39A6, INPP4A, RP9, FAM171A1, THOC5, ANK2, ADAMTSL3, CLYBL, VIT, CFAP57, NLRC5, CALM3, LIMD2, SPATA24, PROB1, POMT1, RAB34, ADCY3, NFAT5, NAV1, SYNE1, ZNF800, AKT1S1, ISM1, ACYP2, CHCHD5, RPH3AL, PIK3R1, DNAJC7, CTNNA3, RNF185, LGI3, RGS13, HK2, CLUH, DMXL2, DAAM1, TNNI1, KCNN2, SPATA46, CKAP2L, MPL, ADGRD1, TTLL11, SUPT6H, PRDM6, BOLL, ATG2A, FAM151A, MAJIN, GPRC5D, AGMO, NUP37, PRKCE, MYO5B, PGS1, SLC27A2, ACOT11, TLN1, NSG1, SIRAL2, NT5DC4, TEKT2, AATF, SLC25A4, WSCD2, PALS1, COL1A2, CD276, HR, ARL6IP4, FNBP1, ELP3, ALDH1L2, TEX15, CSE1L, KLC2, METTL21A, CREB3, CSNK1D, CRYBG1, ACO2, BARX2, PODN, FBXW4, LARP1B, CSMD2, GRK5, CDIPT, SHISA6, NME7, KCNB2, SCNN1A, FLNC, CTC1, ZNF652, MOSMO, CEP120, DDB1, PTGIR, VEPH1, TDG, FITM2, TFEB, CD81, MAST4, CAMTA1, CAPRIN2, ZNF521, HEBP1, WRN, VPS26A, GRIN2A, L3MBTL2, SPACA9, CSGALNACT2, DAPK1, TBC1D15, CKM, PPP2R5B, ATXN2, B4GALNT3, ABL1, VXN, MGLL, PRKRA, CUL7, ELP2, MED13L, DEDD2, CNIH2, NR1H3, PDE7A, TTC22, DCP1B, TOR1B, ABHD18, DOCK4, DHRS3, ZNF2, ABCA4, FHIP1A, RAN, PNRC2, TRPM5, FBXL19, GABBR2, MAPK8IP3, NOS2, EME2, TAS2R60, PPP2CB, KIAA0930, ARHGEF10L, ZNF483, NEO1, SACS, PCGF5, ZNF286A, SH2D1B, HDAC9, B3GAT1, PIGQ, SLC14A2, SLC4A8, ICA1L, SH3PXD2A, TKFC, CLINT1, HSD17B2, KAT2A, XIRP2, FOXL3, PIGR, PSMB4, MUC2, ARID2, CHADL, EFHD1, KCNIP3, FNDC1, SUSD4, BDKRB2, XPR1, DCPS, DNAH2, NLRX1, GALNT15, AHCTF1, WWOX, HRH4, ROCK1, THSD4, ARFGEF2, MASP1, TCP11L2, STAC3, TBXT, SCHIP1, GAA, TMTC2, TRIM71, CEBPB, CLDN8, DNAJB6, AFG1L, FAM20C, ACTN2, SRRM4, CDC42EP1, PAX2, KCNQ1, POU2AF1, RRP36, NCK1, NXPH1, AMOTL1, XXYLT1, ASNS, MST1, SULT4A1, PRCC, ACP2, PEBP4, SRSF10, HSP90B1, GEMIN4, TBXAS1, NIPSNAP1, ZNF410, POMK, TTC4, ALKBH2, MZT2B, SHMT2, SCARB1, KCNV2, NXPH4, SHQ1, VKORC1L1, SPINDOC, AMPD3, DPH3, EXOC3L2, COL19A1, ANXA5, GPR85, NDUFS8, LRP1, CHD2, NKAIN2, PRR35, GNAT3, ELOVL1, CD79B, TNKS, TRIM16, PPP3CA, TASP1, AMER3, MARK4, CHFR, TNP1, AURKC, RPS17, MDGA1, TTYH2, PRR16, UBE2T, SETD5, ERCC2, CCZ1, CIT, EDNRA, LRP1B, MPHOSPH6, EP400, TBC1D22A, DEPDC5, MOS, SLC7A7, SLC22A3, ARSK, OSBPL6, UNG, E2F4, CCNI, IGSF21, RNF141, CNNM2, GH1, BBS9, CSRNP1, PARVB, CEP170B
Column: MEC-34-e17688-s001.xlsx-Table_S10-Unnamed_2

Paper: PMC12530299
